Source: Rummagene, which extracts columns of genes from supplementary tables. Genes are given as human symbols even where the study used another organism, and not in the table's order.

Genes (19): CDKN1A, CDKN1B, CDKN1C, CDKN2A, CDKN2D, HDAC1, HDAC10, HDAC11, HDAC2, HDAC3, HDAC4, HDAC5, HDAC6, HDAC7, HDAC8, HDAC9, HPRT1, MICA, MICB
Column: CAI2-3-e113-s002.docx-0-Target_gene

Paper: PMC11212284
